Paper: PMC9010637 (part 3 of 3)
Source: Rummagene, which extracts columns of genes from supplementary tables. Genes are given as human symbols even where the study used another organism, and not in the table's order.

Column: mmc5.xlsx-4B-Unnamed_4
Caption: Supplemental Table S4
Genes (1901): ERI1, RALGAPA1, HAUS7, ARRB1, PUF60, RING1, PACSIN2, TPI1, USP39, PHKB, CHD4, RIC8A, PPM1G, GSDMD, PAF1, RAE1, WDR43, PRPF19, FKBP5, VCL, YWHAE, GMDS, OAS3, PSMA4, FANCI, THUMPD1, AGFG1, ESD, SNU13, COPG2, FASTKD2, ANP32A, PDHA1, CPSF2, SMARCAD1, TBCB, DPP9, TUBB, EEF1E1, RPS28, DEK, BCKDHB, ALDH16A1, NNT, POTEE, APEH, ORC3, ACAP2, CTDP1, OSBP, BLMH, USP24, NEK9, GTF3A, FAM91A1, CTBP1, AARS1, CKMT1A, CDK11B, CLNS1A, TIMCC, MSTO1, MYBBP1A, VWA8, PPP4C, RPS2, GATAD2B, CUL4A, BOP1, GMPS, XPO5, ACAA2, PSMC1, UBA2, CTSB, RUSF1, RASA2, DCUN1D1, SNX5, ELOF1, NOC2L, CIAO1, LSG1, PPP1CA, PEBP1, AP2A1, NUTF2, BRAT1, PRPS1, FBXL18, AK2, FAHD2B, EIF3F, ECH1, FKBP2, YARS1, CDK9, RABGAP1L, NIBAN1, ESYT1, PFKP, CCT2, PNKP, COPG1, ILK, SMNDC1, STAMBP, PAAF1, NANS, RRAGC, PARK7, HNRNPF, GTF3C1, ALDH18A1, TELO2, SLC25A5, DPH5, MTOR, CCT6A, SLC3A2, ARIH1, PTPN1, DDOST, PRPF8, PDIA6, SLC25A1, RRP1B, GAR1, EXOSC1, RPL10, GLUD1, MNAT1, KLC1, METTL26, SDHB, VPS33A, ARCN1, USP7, THEMIS, ABI1, G6PD, ARHGAP45, CELF2, PPP2R2A, PSMA7, RPL10A, EIF3K, FHL1, GTF2B, MRPS11, ATIC, HNRNPA2B1, RAB3GAP2, SSBP3, GLO1, HGH1, PDCD6IP, KHSRP, FKBP8, UBE4B, POLR2C, AGPS, LTN1, CHORDC1, STAG2, IKBKB, GNE, ACO2, BUB3, CTSC, SNX9, PGP, DDX41, NUP153, RPL14, DDX24, ACSF2, PSPC1, MRPL16, TRMT61A, YTHDF3, HSDL2, TK1, FTSJ3, NUP54, GLUL, USO1, SUPT6H, XPNPEP1, RPL18, STAT3, ARIH2, INTS8, EXOSC7, SRRM1, ETFB, CD2AP, HEXB, TUBGCP3, PPP1R7, RBM8A, PRKCSH, HADHA, TNFAIP8, COPS6, DDX23, CDCA7, LAMP2, INTS9, SRSF1, PTPN6, AAK1, SPTLC1, SRP19, PRDX6, PTPRC, PPP1R11, EPHX2, HPF1, PRPF31, HAGH, ISOC2, HSPA8, MMAA, SERBP1, EEF1A2, ERCC2, EIPR1, RBBP9, UBASH3A, COMMD4, HACL2, GFPT1, RHOA, CCND3, SNRPD2, DYNC1LI1, SRPK2, ERAP1, CSNK2A1, CYC1, LDHA, IRF2BP2, EBNA1BP2, NAA35, TST, CDC5L, VPS35, ELOC, CCNH, RPL13A, NFKBIB, PSMC4, PPIL1, NMRAL1, EXOC8, DDX5, FNTA, TNPO1, MCM4, SLC4A1AP, CASP9, RPP30, MTA1, CLUH, PTPN7, MEN1, INPP4A, MDH1, LARS1, KLHL7, BRCC3, CPT1A, OPLAH, VCP, MKRN2, USP10, SRSF9, CFAP298, UGDH, GLRX3, EIF3CL, USP14, SEC24A, GUK1, EIF5, MOGS, CAT, MIEF1, GTF3C2, MTCH2, HLA-A, SEH1L, LANCL1, PCBP1, MAPK14, FABP5, TTLL12, HNRNPUL1, SMARCA5, XRCC1, ENGASE, RB1, ACSL3, ENO2, ACTR10, HDAC2, RPL36AL, XPO7, EIF1AX, SLC25A10, METTL1, PPIA, PKM, SNX27, EPB41L2, NUP188, KCTD12, SLC7A1, MAP2K3, CAPG, RBM12, VAPA, PRDX5, RANBP1, ELAC2, ETHE1, EIF3M, NAA10, PTPN23, UNC13D, ATP2A3, AP2A2, SQOR, MMUT, BDH2, STX4, RNASEH1, GFUS, FAM114A2, KARS1, AP2B1, CENPV, VTA1, RBM22, NOMO3, IDH3A, B2M, EIF2AK4, NDUFA8, HBS1L, OSTF1, ARRB2, AQR, CWF19L1, GLOD4, C9orf78, PSMC5, URB2, BZW1, DYNC1H1, LUC7L3, ENY2, MAD1L1, DPP3, RASAL3, GALK2, WDR33, PRPF38A, THYN1, NUP58, UPF2, ACAT1, HAT1, ERP29, FRG1, CAND1, GBE1, IPO11, CD7, SRP9, DNAJC7, XPOT, EIF3G, CHCHD2, TUBA1B, COXFA4, PSMC2, SMC4, KPNB1, ARF6, RCHY1, MDH2, EXOC1, TACO1, FXR1, POLD2, EIF4A3, ABRACL, RPL11, ADA, NAA50, PSMB1, NDUFS1, CDC73, TAPBP, SFPQ, BUB1B, DCPS, AKR1A1, TIMM50, BUD31, TECR, BYSL, DNAJA1, RUFY1, DNAJC2, MCM5, PPP2R1B, YWHAG, TBCD, GIMAP7, PSMG2, RPS27A, PRPS2, STT3B, ADSL, ABCF2, HNRNPH2, ANKRD28, PARP1, MRPS2, IKBKG, DCXR, WASHC5, CHD1L, MCM6, PWP2, PMM2, CCDC47, CEP41, G3BP1, CCT5, RAC2, ELOB, PHF6, FCF1, DDB1, ATAD2, IDH3B, CFAP20, FASTKD4, TCERG1, RAB21, TARDBP, KCNAB2, RFC5, DENR, LUC7L, ATP6V1G1, UTP14C, CSK, PCCB, ZAP70, EIF2B3, RPAP3, GSS, BKGD, LONP1, CPSF4, UBE2L3, INTS13, NOL6, PRKCI, CS, VPS26B, RECQL, OGT, CARHSP1, VAV1, LTF, MCAT, KIN, CUL3, PSMB3, MEPCE, SARM1, AASDHPPT, USP47, CASP8, TBP, NADK2, TBL3, FUBP1, IRF2BP1, CACYBP, HIBADH, CUL1, CAMK1D, ARHGEF6, MCTS1, AP3M1, BCAT2, ELP2, MOV10, GNAI2, CXorf38, IDI1, EZR, TPM4, RPLP0, SRSF8, LGALS1, GPHN, LETM1, COPB2, PFN1, UBE4A, PPP1R8, YARS2, ATP6V1A, HNRNPM, RPL12, MIPEP, RNASEH2B, GNPDA1, RDX, ZFP91, USP11, POP1, SEC61A1, RCC1, PDCD11, SEC24D, SUN2, RPL32, XRCC5, NXT2, RAC1, PPM1A, DCAF1, RPL3, CYFIP1, NOAZFP, DDX39A, DDX50, MTMR2, PLBD2, SGTA, KATNB1, CCT7, PGRMC1, HMGCS1, EIF3D, CSRP1, COMT, LARP7, SPOUT1, SYNCRIP, PSMC3IP, RACK1, MAP1A, HUWE1, COG7, COPS2, PRMT3, DHRS4, PRMT1, MRPL21, OCRL, PPP6R1, PSMD7, UROD, UBA6, XRN2, SETD3, NOP2, AIMP2, GDI1, KRR1, MRPL46, DDX18, GSTK1, EIF3E, FBXO44, SPIN1, RAB2B, HNRNPU, PLK1, SPTAN1, UBA1, EIF2S3, HECTD3, GSTO1, SF3A3, EIF2B5, ALDOA, TBC1D15, NUP155, SMC3, MTMR1, CIAPIN1, MRPS5, TARS1, DBNL, WDR77, NCKAP1L, NUP50, PMPCB, TMPO, MYO1C, ACACA, YY1, UBE2O, MPP1, RNMT, SHMT2, GMFG, EIF2D, WDFY1, RAB8B, BLVRB, MRPS34, RPL27A, DHX15, DPF2, CMAS, RPL7, UBXN7, THOC7, XRCC6, KIF22, PDCD4, RNF213, HP1BP3, FARSB, NHP2, UBE2Z, MAP7D1, EXOSC5, TSR2, RRP12, DCTN1, PDHB, MAT2B, MAP4K1, RSL24D1, POLG2, SURF4, RTCB, NPM1, CLIC1, CDK5RAP3, PML, ATP1A3, TRIM33, SH2D1A, PPA2, GIT2, RPL17, PSMA6, CALR, FUS, ARL6IP1, NSF, SEC62, SMU1, NUP37, AIMP1, SAMM50, PAFAH1B1, PDCD2, LSM7, RPS8, CORO1B, RHOF, RPS14, TSNAX, PSMD3, SAAL1, GCSH, POLR3A, RPL7A, ANXA6, RPL8, EXOSC8, UMPS, BCLAF1, RPL5, DGKA, COTL1, RAB10, LAMP1, SRSF3, PDHX, FECH, MTA2, STX16, ACADVL, CHEK2, PSMD14, PSME3, EXOSC4, OGA, LEF1, DUT, SMARCD2, TBC1D10C, SRPK1, HNRNPUL2, GOT2, ECI2, PXK, HNRNPA0, NAE1, LPXN, ACOT8, TMEM33, PSMD8, ARHGAP15, UBR7, MYO18A, NAMPT, NUCLEOLIN, VDAC2, IST1, SRSF4, SACM1L, PPP5C, PUM2, GTPBP4, GRWD1, FLII, PDCD2L, TRMT112, RABGGTA, SMARCA2, FHL2, CASP7, LOC102724594, ACAP1, RBBP4, PPID, POLD1, OGDH, ALDH5A1, UPF1, RBM14, WDR82, HSPA14, GIMAP1, DICER1, NAT10, PSMD1, FARSA, PLS1, HMGB1, RPL9, IARS1, FERMT2, PTK2, DNM2, PSMD11, ANP32B, EIF3A, TXNDC5, ACP1, CAPRIN1, GNPAT, AP1G1, IKZF1, TIPRL, RPS29, SPR, THOP1, EPRS1, MMS19, GNB1L, RPS21, ANKS1B, VPS28, CTNNBL1, NOP16, RAB1A, MICAL1, GPD1L, NASP, NCAPG2, SAE1, NOP56, SEC31A, HSP90AB1, HK2, ANXA7, PAK2, GPN3, SF3B1, TRMT10C, PIN1, RFC3, DDX6, OARD1, CIP2A, ZC3HAV1, INTS3, DDX21, RBM26, MRPS17, AP2M1, GPS1, SLC25A12, PLEC, MED20, ARHGEF7, RPL18A, SLFN11, ADNP, CORO1A, TPX2, CPT2, RFC2, MPHOSPH10, PRPF38B, GTF2H2C, DTYMK, PRKAR1B, MED1, AIP, NIF3L1, RPN2, ARHGEF2, SMURF2, SRP72, TRIP12, LAP3, NXF1, HERC5, PGK1, SMS, ANAPC7, DUS1L, STIP1, OSGEP, HARS2, ETNK1, SMARCD1, RPA1, PRIM2, PM20D2, CAD, PHB1, WDR54, HMGB2, PCCA, THOC3, SEC13, TRMT6, DDX46, TF, RAB3D, ERI3, PA2G4, QKI, RBM28, UQCRH, NOSIP, PRKAA1, DAXX, KDM1A, MYB, HINT1, ARPC3, ZNF512, BABAM2, BAZ1B, HMCES, IPO9, EIF4G1, HNRNPK, EIF4A1, PTP4A2, THOC2, MAPK1, CBFB, GRK6, TMED7, GLS, RPS5, UBR2, PRP4K, CRYZ, COLGALT1, YWHAQ, ACIN1, MRPL18, XPC, PUS1, NDUFS2, PITHD1, CRIP1, SNRPD3, SF3B3, SMAD2, SORD, THUMPD3, SRRM2, POLR1B, WIPI2, NIPSNAP2, THNSL1, DSTN, RBCK1, SLC25A4, NCAPG, COA7, RPS12, NT5DC1, RPL36, CSTF3, PPIF, PPP6R3, SUPV3L1, FAM120A, ALG1, NEK7, LRSAM1, ACTR3, PITPNB, RUVBL2, GSR, DYRK1A, YWHAH, TXNL1, RPS6KA1, THOC5, TLN1, MARK3, ANXA1, TUBG1, TACC3, MRPS7, PITPNA, CLK3, SMYD5, MRI1, GPX1, TARS2, HNRNPL, NIT2, MAD2L1, APEX1, RPL37, GSK3A, CNOT1, WDR12, CCDC25, KAT7, GET3, FUBP3, KPNA6, PSME3IP1, RANBP2, FBL, ARPC1B, ZC3HC1, PRKCA, PWP1, PSMD5, RPL37A, ABAT, LPCAT1, IFT27, LNPEP, IPO5, TOMM70, LHPP, NUDCD1, TBL2, GNL1, HPS3, GCN1, ATP5F1C, MVD, TEX30, GRB2, MAFG, NMT1, TM4SF4, FRYL, AARSD1, DCTN4, MRPL39, USP22, RPS4X, NDUFAB1, GNAS, CRKL, CA8, PSMD12, RPL30, INTS11, NUP85, PHF5A, NIT1, HEATR1, TXNRD1, SNX12, WDR3, HK1, LCP1, DNPH1, GNL2, NAA15, PKN1, CLTB, TCP1, VAV3, ENO1, CCZ1B, LMNB1, PPIP5K2, PPIG, CCT8, MACROH2A1, CTCF, FTO, UBA3, UBE3A, EXOC2, M6PR, DHX36, RPL24, NIP7, IGF2BP3, PGM2, GRHPR, PRPF6, DHPS, KIF11, TIGAR, CSDE1, DUS3L, ACOT7, ANXA3, CLTC, SMARCA4, CD38, CORO1C, KIAA2013, BAG2, THOC1, EIF1, WARS1, ANLN, NDUFS5, STK4, PBRM1, TTC1, RPL22, SND1, DHX37, ACLY, PYGB, ROCK1, CLPB, RNASEH2A, FERMT3, NUMA1, PGAM5, UBTF, RARS1, ATP1A1, LTA4H, PPIH, DCAF7, GABPA, KTI12, RUVBL1, ABCE1, SMARCC1, ESYT2, PDPR, KIF4A, GSTP1, RSRC2, EDC3, WDR36, HSD17B4, BZW2, PCID2, SNRPB, ME2, CNN2, LAS1L, LASP1, PRMT5, KYAT3, NOL11, ABCC1, ACSF3, LANCL2, MYH10, ANO6, DDAH2, PBK, HNRNPC, GRSF1, GNPNAT1, MOB4, SCYL1, POLR2B, HSPD1, RPS6, PAPSS1, HNRNPA1, NABP2, TPR, TBL1XR1, SAMD9, ELMO1, BRIX1, EIF2A, NAPA, ARFGAP3, PPA1, CRYL1, MTMR6, NOC3L, SUPT16H, OSTC, PSME2, RNH1, SRP68, OSBPL8, ACO1, TOP2B, RUNX3, SLC1A4, KDM2A, GTF3C5, UBE2I, ABCF1, TNPO2, TSLIG3B, SON, VRK1, ANKMY2, EDC4, DLAT, SMARCC2, PGAM1, CSTF2, CSTB, SART3, DDX19A, RRM2, MRPL15, ETF1, LRRC59, VIRMA, SMCHD1, NARS1, ATE1, THOC6, CZIB, RFC1, TPPP, TXNL4B, BCL11B, ACTR1B, WDHD1, EXOSC6, SMC1A, PSMD9, RRP9, ATP6V1B2, DCTD, PPP2R1A, VDAC1, LARS2, PCK2, NAA25, PSIP1, RAB7A, TAGLN2, GMPR2, GSTM1, RBM17, YTHDF2, ATP6V1C1, PCNA, USP5, HNRNPR, ERO1A, ACTL6A, PUM3, ASMTL, GNB4, DIAPH1, ATP2A2, UTP4, LDHB, HDLBP, PDLIM7, QRSL1, PRKCD, NPEPPS, NFKB1, COPB1, COIL, PMPCA, STXBP3, PIK3CD, HMGCL, NUDT2, LCK, EIF5A, NUDT3, RHOT1, RTCA, TPRKB, USP9X, NOL7, DGKZ, PTPRF, ARL6IP4, RCSD1, SSRP1, UBR4, DBN1, PSMB2, UBL5, RAB28, CHID1, PRKDC, CFL1, STUB1, DAZAP1, SEC61B, RPA3, CASP2, POLR2G, NUP93, VARS1, RACGAP1, CBX5, POLA2, DHX30, STK39, DPYSL2, PSMD6, CNPY2, PPP1R10, UBR5, CSE1L, EEFSEC, ATAD3B, MTPAP, PRDX1, ACTG1, PRPF4, TSFM, DNMT1, RPS15A, LIG1, MED27, MRPL24, CCDC97, ALDH4A1, RAB23, C8orf82, SATB1, CCT3, RAD21, HSP90B1, CAPNS1, NCAPD2, LMNB2, PRKAR1A, GEMIN8, DDX20, METTL16, HERC1, QNG1, NAP1L4, TOR1AIP1, VDAC3, NAP1L1, RNF114, XRN1, SMC5, HSD17B10, SBDS, RCC2, ELAVL1, BCAS2, U2SURP, PEPD, GPX4, ALG5, DDX3X, STK26, AURKB, CPNE3, SNRNP40, SPG21, ZNRD2, SUPT5H, PDS5A, FANCD2, GRK2, CLIC4, MACF1, SEC24C, SERPINB8, GTF3C4, RPS25, LRRC47, PITRM1, NCAPH, HTATSF1, U2AF2, STAT1, PPME1, HNRNPDL, ZNF574, STRAP, DHX9, WRAP53, RPL34, ACAA1, HSD17B12, APIP, MECR, PPP6C, RPL28, SUGT1, DDX10, NAGK, CELF1, BPHL, LYPLA2, NDUFB9, XAB2, NARS2, ILF2, SLIRP, ATAD1, PARN, ELP1, EXOSC9, GTF3C3, ZYX, VPS4B, TSN, FLNB, MBNL1, LARP1, COPS3, IDH1, PIAS4, EIF3B, UNC45A, MAP1S, CPSF1, RBM25, ACTB, SAR1A, THEM6, NPM3, AGO2, RSL1D1, PSME4, ACAT2, IPO4, EZH2, MAPKAPK2, SLC25A11, PPIL3, GAK, CAPZA1, DDX17, ADH5, NTHL1, EXOSC10, BMS1, RBM10, PDE12, CHST12, EIF3I, RAP1GDS1, GINS1, UAP1, SRRT, ATP5F1E, GDI2, BRD3, FKBP1A, EML2, HNRNPH1, EEF1B2, TNPO3, AKT2, PREP, CRLF3, PARP2, ST13, NSUN2, PABPC1, UNC119B, AFG3L2, RPL4, CKAP5, KPNA4, GCLC, MTHFD1, GCLM, CASP6, PYCR1, NUP205, KIF5B, CAPN1, ZNF326, MAT2A, EIF2S2, PLAA, VPS4A, FASN, LYPLA1, SUCLG1, GGCT, PUS7, NR2C2AP, STXBP2, AMDHD2, OLA1, NLN, PRKRA, TOP1, ACADSB, RPS26, SRPRB, GSPT1, FDXR, ECHS1, ECHDC1, MPST, HMGB3, IGF2BP1, SF3A2, HGS, RPN1, GOLPH3, CUL2, PCBP2, PSMC3, GSTM3, CORO7, GAMT, HCCS, TKFC, RIOK1, DNAJB1, BPNT1, NSMCE1, PES1, CDC40, NBEAL2, OAT, DDX39B, NDUFA7, ACBD3, TXN, POLR1A, ARPC1A, RAB8A, LACTB, TOP2A, PPP4R3B, GCDH, METAP1, UFL1, TCEA1, C17orf75, SEPHS1, ARF4, AP3D1, NDUFA10, DHX8, KIF2C, ADAR, PTK7, ADRM1, AHCY, TWF2, SPC25, RRP1, SMAD4, MCM3, GNB2, NAA20, SUCLA2, PGD, NONO, PLCG2, SPCS2, METTL3, SSU72, SYMPK, COPS5, RPS3A, IMPDH2, IMPA1, RBBP7, TRMT2A, PGM1, RPS16, DHCR7, NPLOC4, TPT1, SPTLC2, RNF20, TRAP1, KTN1, HLTF, PSMA5, QTRT1, QRICH1, NTPCR, DNM1L, PIP4K2A, RAP1B, ADK, DAP3, GIMAP5, CCNB2, CCT4, OXCT1, RRM1, NOL10, NSUN5, HPRT1, PTPN2, EXOC5, PCIF1, ZEB1, MAVS, TMA16, VAT1, PSMD2, RBX1, PLEKHA2, PTBP3, DOCK2, MAZ, ILKAP, ACSL4, AKAP8L, CPSF6, MYO1B, ACTMAP, WAPL, CDC42, SMC2, ARHGEF1, GYS1, TRRAP, UBE2D3, ZC3H15, NUSAP1, SNRPC, QDPR, RPS3, PSMD4, TALDO1, SEC23A, RBM39, NKRF, TBCE, DR1, XPO4, INCENP, NUBP2, PHGDH, MAEA, NAPG, GNAI3, GPI, SSB, CNN3, LSM4, AMPD2, KDM4B, MTHFD1L, PSMG1, HADH, GCAT, DARS1, RPS27, PRMT7, MTREX, PFAS, NUDT10, PPP2CA, OGFOD1, MYH9, CPOX, ATP2B4, GART, MYO7B, CRNKL1, TEX264, NIPSNAP1, CSNK2B, TKT, NDUFA2, MKI67, AGL, VARS2, SKIC8, GNB1, VPS11, DRAP1, PNP, ARMC6, TRIR, STRBP, RTF1, TUBA1A, FEN1, SOD1, PPP2R5D, PCYT2, COPA, CSTF2T, ASNS, ITPA, CDK6, ACTN4, GAPVD1, AHSG, CAPZB, RNASEH2C, ABHD10, SF1, PLPBP, DNAAF5, PREPL, EFTUD2, ITK, HDHD5, EWSR1, SAFB, PTBP1, PGM2L1, SDAD1, ACTR2, PSMB8, WDR1, MCM2, TMX1, TOMM34, YTHDC2, MAGED1, NOP58, GNL3, MYEF2, TERF2, ZC3H11A, ARPC2, ANP32E, RO60, TTC27, BCAT1, ATP5F1A, TDP2, CRYZL1, TYMS, HSPH1, HSP90AA1, MRPS18A, BLVRA, RABL2A, ETFA, IQGAP2, HDAC1, PDS5B, PAICS, AIFM1, PTGES3, IQGAP1, WRNIP1, ATG3, ATP6V0A1, GANAB, RTN4, NUP160, PGK2, FLNA, TRIM28, EIF4H, NME2, IRF3, MTX1, HDGF, CASP3, ATP5PD, PSMA1, TXNDC9, XPO1, YWHAZ, LRPPRC, SRSF7, KAT8, SCRN2, YKT6, ITCH, SDHA, ANXA11, DHX16, TRMT1, PTCD3, ACAD9, MRPS31, PSMD13, SRP54, UQCRC1, FAF2, HCFC1, CAPZA2, GAS7, CARS1, PRKD2, HYOU1, ECT2, CPSF3, C1orf35, TBCA, ZRANB2, RPS20, PNO1, NSDHL, KPNA2, RNPEP, EEF1A1, CAND2, MACROD1, HARS1, SHMT1, ZC3HAV1L, PDXDC1, EIF4G2, INTS5, ERP44, GINS3, PGLS, CSNK2A2, GAPDH, CBX3, RPA2, MCMBP, CTPS1, P4HB, CTR9, CNBP, HNRNPD, EMG1, CPNE1, ASS1, EIF5B, SRM, REPIN1, MZT2B, RRS1, POGZ, ANKFY1, NUP98, SUGP2, HSPA4, RPS17, COPS4, EIF2B1, MEMO1, KATNA1, RPS11, ILF3, GSK3B, ANAPC1, MRPS22, GPKOW, NCAPD3, MRPL38, RBM4, CAP1, DDX42, EIF2S1, RPSA, TRIP13, ATL3, CHUK, GALE, KNL1, DFFA, EFL1, PPAT, PSPH, MRPS18C, SEC23B, ARHGAP17, IFI16, CDC37, DKC1, IDH2, MRPL20, TPP2, SPTBN1, ATXN10, HNRNPA3, SMARCB1, CARM1, CHAF1A, EEF2, LIG3, FKBP4, MPHOSPH8, ACSS1, RTRAF, UBA52, TRIM27, ISY1, NRBP1, SKP1, ADSS2, PDIA3, DNAJA2, DDX1, MAP4, HADHB, LSS, HIBCH, OXSM, GEMIN5, NUDCD3, PSAT1, CAMK2G, NCBP1, CDC123, HSPA9, IARS2, GRPEL1, CHCHD3, AKR1B1, TSLIG3C, PDLIM1, SNRPF, LUC7L2, FXR2, VIM, GOT1, MRPL43, TLE3, DRG2, PLCG1, AHCYL1, SLC25A20, GOSR1, ZC3H14, STXBP1, VPS29, MRPL37, PYCR2, POLR2H, MRTO4, TUBA1C, DCTN6, SNRNP200, MATR3, CHMP5, NDUFV1, CCAR2, HSPA4L, PABPN1, PSMA3, NSD2, AP1B1, RANGAP1, MYO1G, BCCIP, C2CD5, PDCL3, KPNA1, DCK, CHERP, OTULIN, GET4, GGPS1, UHRF1, ALKBH5, RAN, PRPF3, SCRN1
